Gene lists read by software from the paper's tables and supplementary files (Rummagene). Names were converted to human gene symbols, whatever the organism studied; row order is not kept.

Genes (9): BICC1, AFAP1, CADM2, ANAPC1, TMTC2, TMEM196, TMCO1, OVOL2, TXNRD2
Column: 41467_2024_Article_53331.nxml-Table_1-Validation; 41467_2024_53331_MOESM6_ESM.xlsx-Supplementary_Data_3-Unnamed_15

Genes (33): PLEKHA7, ANAPC1, TFEC, ANTXR1, FERMT2, COL24A1, FMNL2, ARHGEF12, GAS7, ANGPT1, AGBL2, AFAP1, ETS1, ABRA, TSPAN14, PARD3B, ANKH, OR4S2, BRAP, CAV2, KALRN, TMEM119, DGKG, ZNF3, CDH11, RALGPS1, FANCA, GMDS, BBS9, LMX1B, EMID1, DNALI1, PNPT1
Column: 41467_2024_53331_MOESM8_ESM.xlsx-Supplementary_Data_5-Unnamed_9

Genes (42): ETV7, PCNX4, SNX5, ABLIM2, RTL10, KCTD20, SLC20A1, CISD1, GNB1L, ABCA1, BICC1, PAQR8, MNAT1, MBD4, MERTK, CDKN2B, STK38, CDKN1A, ANAPC1, MGST3, TMCO1, AFAP1, TXNRD2, SLC38A6, CDKN2A, UBE2D1, POLR1F, C14orf39, DGCR8, ARVCF, PI16, ALDH9A1, IPMK, ZNHIT6, SRSF3, TFAM, DHRS7, CADM2, MGME1, SLC44A1, RAB44, BCL2L11
Column: 41467_2024_53331_MOESM12_ESM.xlsx-Supplementary_Data_9-Unnamed_5; 41467_2024_53331_MOESM12_ESM.xlsx-Supplementary_Data_9-Unnamed_12

Genes (20): TXNRD2, POLR1F, CDKN2A, TMCO1, AFAP1, CDKN2B, C14orf39, SRSF3, SIX6, ETV7, TMEM196, BICC1, ABCA1, KCTD20, ALDH9A1, PXT1, GNB1L, PPM1A, RTL10, STK38
Column: 41467_2024_53331_MOESM14_ESM.xlsx-Supplementary_Data11-Supplementary_Data_11_Prioritized_genes_for_GWAS_of_non-IOP-dependent_component_of_POAG; 41467_2024_53331_MOESM14_ESM.xlsx-Supplementary_Data11-Unnamed_9

Genes (107): PLEKHA7, KREMEN1, MERTK, MADD, RPS13, PPM1J, DDB2, KBTBD4, GNL2, F2, CAV2, RSPO1, ABCA1, LMO7, ABLIM2, SELPLG, TLCD5, CKAP5, PTPMT1, NUP160, DNALI1, GAB2, ANAPC1, NCR3LG1, OR4C5, AFAP1, ZMYND10, C1QTNF4, ACP2, RASSF1, IFRD2, GAS7, MOV10, FAM180B, MEAF6, PVRIG, NPRL2, MTCH2, LMX1B, CAV1, NDUFS3, ANGPT1, TUSC2, HYAL2, TMCO1, LSMEM2, TFEC, ZSCAN21, ANGPTL2, MYBPC3, STAG3, PNPT1, ZBTB34, ETS1, HYAL1, CDH11, ABRA, ASB1, KCNJ11, TMEM119, NAA80, RHOC, BCAS3, ARFGAP2, UCK2, POU6F2, DGKG, ZNF3, ZNF408, USP35, TES, SNIP1, GMDS, CSTPP1, IFT54, FMNL2, RAPSN, ANKH, NR1H3, POU2F3, GNAI2, PSMC3, CYB561D2, AGBL2, OR4A47, NUCB2, PACSIN3, CELF1, ARHGEF12, RALGPS1, TNS1, SPI1, HYAL3, FNBP4, PARD3B, PTPRJ, CADM2, SLC39A13, PIK3C2A, ALDH9A1, FKBP9, FBXO32, ZKSCAN1, KALRN, CAPZA1, LRP4, FOLH1
Column: 41467_2024_53331_MOESM15_ESM.xlsx-Supplementary_Data_12-Supplementary_Data_12_Prioritized_genes_for_GWAS_of_IOP-dependent_component_of_POAG

Genes (106): CADM2, TUSC2, CAPZA1, SPI1, GAB2, ZMYND10, SNIP1, TLCD5, AFAP1, ASB1, GMDS, CDH11, CKAP5, FAM180B, HYAL1, PACSIN3, NCR3LG1, RALGPS1, CSTPP1, MADD, DGKG, NDUFS3, FOLH1, ABLIM2, ZKSCAN1, ZSCAN21, FKBP9, CELF1, CYB561D2, MEAF6, TNS1, C1QTNF4, GNL2, PPM1J, ALDH9A1, RHOC, NPRL2, MERTK, LMO7, LRP4, TES, RPS13, KBTBD4, PTPMT1, PSMC3, RSPO1, GAS7, OR4A47, SLC39A13, STAG3, TMEM119, ANKH, DNALI1, ARFGAP2, NUCB2, RASSF1, ZBTB34, PIK3C2A, KCNJ11, TFEC, ABCA1, KALRN, PTPRJ, F2, ARHGEF12, PLEKHA7, ACP2, MOV10, MTCH2, ANAPC1, NR1H3, FNBP4, BCAS3, ZNF408, ANGPT1, NUP160, FMNL2, LMX1B, UCK2, POU6F2, HYAL3, DDB2, TMCO1, ETS1, IFT54, RAPSN, POU2F3, FBXO32, HYAL2, IFRD2, ABRA, GNAI2, LSMEM2, CAV1, MYBPC3, OR4C5, PVRIG, PARD3B, SELPLG, CAV2, USP35, KREMEN1, PNPT1, AGBL2, ZNF3, ANGPTL2
Column: 41467_2024_53331_MOESM15_ESM.xlsx-Supplementary_Data_12-Unnamed_9

Paper: PMC11487129
